Gene lists read by software from the paper's tables and supplementary files (Rummagene). Names were converted to human gene symbols, whatever the organism studied; row order is not kept.

Genes (13): TPX2, ANLN, AURKA, CDCA8, CDCA3, CENPE, CDCA5, MELK, TTK, FOXM1, MYBL2, SPC24, NCAPH
Column: v1.xml-Table_1-Gene_Symbol

Paper: PMC3078189
